Paper: PMC12231887
Source: Rummagene, which extracts columns of genes from supplementary tables. Genes are given as human symbols even where the study used another organism, and not in the table's order.

Column: 13046_2025_3458_MOESM2_ESM.docx-0-Gene_name
Genes (22): ANGPTL4 FGG FOSL1 GCNT3 HK2 KLF4 KLF5 LDHA LOXL2 NDRG1 NNMT PFKP PGAM1 PGK1 PKM PRTN3 SIRT1 SNAI1 SOCS3 SPAG4 VNN1 WFDC3
